Paper: PMC4590799
Gene lists read by software from the paper's tables and supplementary files (Rummagene). Names were converted to human gene symbols, whatever the organism studied; row order is not kept.

Column: JPHAR2014-795371.nxml--Formulation; JPHAR2014-795371.nxml--Formulation_number; JPHAR2014-795371.nxml--Formulations
Caption: range of 0.037 ± 0.06 g/cm3 to 0.123 ± 0.03 g/cm3 as listed in **Table 3**  Flowability characteristics of budesonide DPIF1F2F3F4F5F6F7F8F9Commercial DPI
Genes (7): ATP5PF, F2, F3, F5, F7, F8, F9
